Paper: PMC7321217
Source: Rummagene, which extracts columns of genes from supplementary tables. Genes are given as human symbols even where the study used another organism, and not in the table's order.

Column: molecules-25-02646.nxml--Abbreviation
Caption: loaded on SDS-polyacrylamide gel, transferred on nitrocellulose membrane, and immunoblotted with antibodies listed in **Table 2**  List of AntibodiesACTCytCGAPDHHK1HK2His H3iNOSPFKPPDHPKM1/2PKM2
Genes (6): HK2, PKM, HK1, PFKP, GAPDH, PDP1
